Paper: PMC12320793
Gene lists read by software from the paper's tables and supplementary files (Rummagene). Names were converted to human gene symbols, whatever the organism studied; row order is not kept.

Column: ijmsv22p3316.nxml-Table_1-Gene
Genes (9): LEF1, HK2, SPP1, TNFSF11, TNFRSF11B, HNF1A, PFKFB3, SLC2A1, LDHA
